Paper: PMC8225676
Source: Rummagene, which extracts columns of genes from supplementary tables. Genes are given as human symbols even where the study used another organism, and not in the table's order.

Column: 41467_2021_24150_MOESM4_ESM.xlsx-DUB_ranking_siRNA_screening-DUB
Caption: We searched the literature for previous knowledge on DUB inhibition by small molecules2**1**  Supplementary Data 1
Genes (89): ATXN3, BAP1, COPS5, CYLD, JOSD1, JOSD2, MPND, MYSM1, OTUB1, OTUB2, OTUD1, OTUD4, OTUD5, OTUD6B, OTUD7A, OTUD7B, PAN2, PARP11, PRPF8, PSMD14, SENP2, STAMBP, STAMBPL1, TNFAIP3, UBL3, UBL4A, UBL5, UBR1, UCHL1, UCHL3, UCHL5, UEVLD, UFD1, USP1, USP10, USP11, USP12, USP13, USP14, USP15, USP16, USP17L2, USP18, USP19, USP2, USP20, USP21, USP22, USP24, USP25, USP26, USP27X, USP28, USP29, USP3, USP30, USP31, USP32, USP33, USP34, USP35, USP36, USP37, USP38, USP39, USP4, USP40, USP42, USP43, USP44, USP45, USP46, USP47, USP48, USP49, USP5, USP50, USP51, USP53, USP54, USP6, USP7, USP8, USP9X, USP9Y, USPL1, VCPIP1, YOD1, ZRANB1
